Source: Rummagene, which extracts columns of genes from supplementary tables. Genes are given as human symbols even where the study used another organism, and not in the table's order.

Genes (42): APOE, ASCL1, ATOH7, BARHL2, FOXN4, GFAP, HES1, HES5, IRX5, ISL1, NEUROD1, NEUROD2, NEUROD4, NEUROD6, NR2E1, NR2E3, NR2F1, NR2F2, NR4A2, NRL, OTX2, PAX6, PIAS3, POU4F1, POU4F2, POU4F3, PRDM1, PROX1, PTF1A, RAX, RORA, RORB, RTCA, RXRG, SALL3, SATB2, SIX3, SIX6, SOX2, THRB, VSX1, VSX2
Column: iovs-61-3-6_s003.xlsx-Sheet1-Müller_glia
Caption: each retinal cell type. The gene expression in these two groups was standardized separately (**Supplementary Table S3**)  Supplement 3

Genes (929): AADAT, AASS, ABAT, ABCB10, ABCB6, ABCB7, ABCB8, ABCE1, ABHD10, ACAA2, ACACB, ACAD10, ACAD11, ACAD8, ACAD9, ACADL, ACADM, ACADS, ACADSB, ACADVL, ACAT1, ACO2, ACOT2, ACOT9, ACP6, ACSF2, ACSF3, ACSL1, ACSL3, ACSL4, ACSL5, ACSL6, ACSM1, ACSM2A, ACSM2B, ACSM3, ACSM4, ACSM5, ACSM6, ACSS1, ACSS2, ACSS3, ADHFE1, ADPRS, AFG3L2, AGK, AGPAT4, AGPAT5, AGXT, AGXT2, AIFM1, AIFM2, AIFM3, AK3, AK4, AKAP1, AKR1B15, ALAS1, ALAS2, ALDH18A1, ALDH1B1, ALDH1L2, ALDH2, ALDH4A1, ALDH5A1, ALDH6A1, ALDH7A1, ALKBH7, AMBRA1, AMT, ANKZF1, APOO, APOOL, ARG1, ARG2, ARL2, ARL2BP, ARMCX1, ARMCX2, ARMCX3, ARMCX6, ASPNAT, ASS1, ATAD3A, ATAD3B, ATF2, ATG4D, ATP23, ATP5F1A, ATP5F1B, ATP5F1C, ATP5F1D, ATP5F1E, ATP5MC1, ATP5MC2, ATP5MC3, ATP5ME, ATP5MF, ATP5MF-PTCD1, ATP5MG, ATP5MGL, ATP5MJ, ATP5MK, ATP5PB, ATP5PD, ATP5PF, ATP5PO, ATPSCKMT, ATXN3, AUH, AURKAIP1, BAD, BAK1, BAX, BCAT2, BCKDHA, BCKDHB, BCKDK, BCL2, BCL2A1, BCL2L1, BCL2L10, BCL2L11, BCL2L2, BCO2, BCS1L, BDH1, BID, BLOC1S1, BMF, BNIP3, BNIP3L, BOK, BPHL, BRI3BP, BTD, C1QBP, CA5A, CA5B, CABS1, CARS2, CASP8, CASQ1, CBR4, CCAR2, CCNB1, CDK1, CDS2, CHCHD1, CHCHD10, CHCHD3, CHCHD6, CHDH, CHPF, CISD1, CISD2, CKMT1A, CKMT1B, CKMT2, CLPP, CLPX, CNP, CNR1, COA1, COA3, COASY, COQ10A, COQ10B, COQ2, COQ3, COQ4, COQ5, COQ6, COQ7, COQ8A, COQ8B, COQ9, COX10, COX11, COX15, COX16, COX18, COX20, COX4I1, COX4I2, COX5A, COX5B, COX6A1, COX6A2, COX6B1, COX6B2, COX6C, COX7A1, COX7A2, COX7A2L, COX7B, COX7B2, COX7C, COX8A, COX8C, COXFA4, COXFA4L2, COXFA4L3, CPS1, CPT1A, CPT1B, CPT1C, CPT2, CRAT, CREB1, CRLS1, CS, CYB5A, CYB5B, CYB5R3, CYC1, CYCS, CYP11A1, CYP11B1, CYP11B2, CYP24A1, CYP27A1, CYP27B1, D2HGDH, DAO, DAP3, DARS2, DBT, DDX28, DDX3X, DECR1, DGLUCY, DGUOK, DHFR2, DHODH, DHRS2, DHTKD1, DHX30, DIMT1, DLAT, DLD, DLST, DMAC1, DMAC2, DMAC2L, DMGDH, DMPK, DNA2, DNAJA3, DNAJC11, DNAJC15, DNAJC19, DNAJC30, DNM1L, DTYMK, DUSP18, DUSP21, EARS2, ECHS1, ECI1, ECSIT, EFHD1, ELAC2, ENDOG, EPHA4, ERAL1, ERBB4, ETFA, ETFB, ETFBKMT, ETFDH, ETHE1, ETNPPL, EXOG, FAHD1, FARS2, FASTK, FASTKD2, FASTKD4, FASTKD5, FATE1, FDX1, FDX2, FDXR, FECH, FGR, FH, FIS1, FLAD1, FOXO3, FOXRED1, FPGS, FTMT, FUNDC1, FUNDC2, FXN, GADD45GIP1, GATM, GCAT, GCDH, GCSH, GDAP1, GFM1, GFM2, GHITM, GIMAP5, GK, GK2, GK3, GLDC, GLRX2, GLRX5, GLS, GLS2, GLUD1, GLYAT, GOT2, GPAM, GPAT2, GPD2, GPT2, GPX1, GRPEL1, GRPEL2, GRSF1, GSR, GSTK1, GSTZ1, GUF1, HADH, HADHA, HADHB, HAGH, HARS2, HAX1, HCCS, HIBADH, HIBCH, HIGD1A, HIGD2A, HK1, HK2, HMGCL, HMGCS2, HOGA1, HSD17B10, HSD17B8, HSD3B1, HSD3B2, HSPA9, HSPD1, HSPE1, HTD2, HYKK, IARS2, IBA57, IDH2, IDH3A, IDH3B, IDH3G, IFI27, IFI6, IMMP1L, IMMP2L, IMMT, ISCA1, ISCA2, ISCU, IVD, KARS1, KGD4, KMO, L2HGDH, LACTB2, LARS2, LDHAL6B, LDHD, LETM1, LETM2, LETMD1, LGALS3, LIAS, LIPT1, LIPT2, LONP1, LPIN1, LRPPRC, LRRC59, LRRK2, LYN, LYRM4, LYRM7, MAIP1, MALSU1, MAOA, MAOB, MARS2, MAVS, MCAT, MCCC1, MCCC2, MCEE, MCL1, MCU, MCUB, MCUR1, MDH2, ME2, ME3, MECR, MFF, MFN1, MFN2, MGARP, MGST1, MICOS10, MICOS10-NBL1, MICOS13, MICU1, MICU2, MICU3, MIEF1, MIEF2, MIGA1, MIGA2, MIMS2, MIPEP, MLXIP, MLYCD, MMAA, MMAB, MMUT, MOAP1, MPC1, MPC1L, MPC2, MPG, MPST, MPV17, MPV17L2, MRM1, MRM2, MRM3, MRPL1, MRPL10, MRPL11, MRPL12, MRPL13, MRPL14, MRPL15, MRPL16, MRPL17, MRPL18, MRPL19, MRPL2, MRPL20, MRPL21, MRPL22, MRPL23, MRPL24, MRPL27, MRPL28, MRPL3, MRPL30, MRPL32, MRPL33, MRPL34, MRPL35, MRPL36, MRPL37, MRPL38, MRPL39, MRPL4, MRPL40, MRPL41, MRPL42, MRPL43, MRPL44, MRPL45, MRPL46, MRPL47, MRPL48, MRPL49, MRPL50, MRPL51, MRPL52, MRPL53, MRPL54, MRPL55, MRPL57, MRPL58, MRPL9, MRPS10, MRPS11, MRPS12, MRPS14, MRPS15, MRPS16, MRPS17, MRPS18A, MRPS18B, MRPS18C, MRPS2, MRPS21, MRPS22, MRPS23, MRPS24, MRPS25, MRPS26, MRPS27, MRPS28, MRPS30, MRPS31, MRPS33, MRPS34, MRPS35, MRPS5, MRPS6, MRPS7, MRPS9, MRRF, MRS2, MSTO1, MT-ATP6, MT-ATP8, MT-CO1, MT-CO2, MT-CO3, MT-CYB, MT-ND1, MT-ND2, MT-ND3, MT-ND4, MT-ND4L, MT-ND5, MT-ND6, MT3, MTCH1, MTCH2, MTERF1, MTERF2, MTERF3, MTERF4, MTFP1, MTG1, MTG2, MTHFD1L, MTHFD2, MTHFD2L, MTHFS, MTLN, MTOR, MTRF1L, MTRFR, MTX1, MTX2, MTX3, MUL1, MYO19, MYOC, NADK2, NAGS, NARS2, NAXD, NAXE, NDUFA1, NDUFA10, NDUFA11, NDUFA12, NDUFA13, NDUFA2, NDUFA3, NDUFA5, NDUFA6, NDUFA7, NDUFA8, NDUFA9, NDUFAB1, NDUFAF1, NDUFAF2, NDUFAF3, NDUFAF4, NDUFAF5, NDUFAF6, NDUFAF7, NDUFB1, NDUFB10, NDUFB11, NDUFB2, NDUFB3, NDUFB4, NDUFB5, NDUFB6, NDUFB7, NDUFB8, NDUFB9, NDUFC1, NDUFC2, NDUFC2-KCTD14, NDUFS1, NDUFS2, NDUFS3, NDUFS4, NDUFS5, NDUFS6, NDUFS7, NDUFS8, NDUFV1, NDUFV2, NDUFV3, NFS1, NIPSNAP2, NLRX1, NME1, NME4, NMNAT3, NNT, NOA1, NR3C1, NSUN3, NSUN4, NT5M, NUBPL, NUDT1, NUDT13, NUDT2, NUDT9, OAT, OGDH, OGDHL, OMA1, OPA1, OTC, OXA1L, OXCT1, OXCT2, PABPC5, PAM16, PARG, PARK7, PARL, PARS2, PC, PCCA, PCCB, PCK2, PDE12, PDE2A, PDHA1, PDHA2, PDHB, PDHX, PDK1, PDK2, PDK3, PDK4, PDP1, PDP2, PDPR, PDSS1, PDSS2, PEBP1, PET100, PGAM5, PGR, PGS1, PHB1, PHB2, PHYKPL, PI4KB, PIN4, PINK1, PISD, PITRM1, PLA2G4A, PLA2G4B, PLD6, PMAIP1, PMPCA, PMPCB, POLDIP2, POLG, POLG2, POLRMT, PPA2, PPIF, PPM1K, PPOX, PPP1CC, PPP1R15A, PPP2R2B, PRDX3, PRDX5, PRIMPOL, PRODH, PRODH2, PRORP, PSEN1, PTCD1, PTCD3, PTPMT1, PUS1, PYCR1, PYCR2, QTRT1, QTRT2, RAB11FIP5, RAB32, RAD51, RAF1, RARS2, RCC1L, RDH13, REXO2, RHOT1, RHOT2, RIDA, RMDN3, RNASEL, RNF185, ROMO1, RPS27A, RPS3, RPS6KB1, RPUSD3, RPUSD4, RSAD2, RTN4IP1, SAMM50, SARDH, SARM1, SARS2, SCO1, SCO2, SDHA, SDHAF1, SDHAF2, SDHAF3, SDHAF4, SDHB, SDHC, SDHD, SFXN4, SH3GLB1, SHC1, SHMT2, SIRT3, SIRT4, SIRT5, SLC11A2, SLC25A1, SLC25A10, SLC25A11, SLC25A12, SLC25A13, SLC25A14, SLC25A15, SLC25A16, SLC25A18, SLC25A19, SLC25A2, SLC25A20, SLC25A21, SLC25A22, SLC25A23, SLC25A24, SLC25A25, SLC25A26, SLC25A27, SLC25A28, SLC25A29, SLC25A3, SLC25A30, SLC25A31, SLC25A32, SLC25A33, SLC25A34, SLC25A35, SLC25A36, SLC25A37, SLC25A38, SLC25A39, SLC25A4, SLC25A40, SLC25A41, SLC25A42, SLC25A43, SLC25A44, SLC25A45, SLC25A46, SLC25A47, SLC25A48, SLC25A5, SLC25A51, SLC25A52, SLC25A53, SLC25A6, SLC27A1, SLC44A1, SLC8A3, SLC8B1, SLC9B2, SMDT1, SMIM20, SNCA, SNN, SOD1, SOD2, SOX10, SPART, SPATA18, SPATA19, SPG7, SPNS1, SQOR, SRC, SSBP1, STAR, STARD7, STAT3, STING1, STMP1, STOML2, STYXL1, SUCLA2, SUCLG1, SUCLG2, SUOX, SUPV3L1, SURF1, SYNJ2, SYNJ2BP, TAMM41, TARS2, TDRD7, TEFM, TERT, TFAM, TFB1M, TFB2M, THEM4, THEM5, TIGAR, TIMM10, TIMM10B, TIMM13, TIMM17A, TIMM17B, TIMM21, TIMM22, TIMM23, TIMM23B, TIMM29, TIMM44, TIMM50, TIMM8A, TIMM8B, TIMM9, TIMMDC1, TK2, TMEM11, TMEM126A, TMEM126B, TMEM14C, TMEM177, TMEM65, TMEM70, TMLHE, TOMM20, TOMM20L, TOMM22, TOMM34, TOMM40, TOMM40L, TOMM5, TOMM6, TOMM7, TOMM70, TOP1MT, TP53, TP53AIP1, TRAP1, TRIM14, TRIT1, TRMT10C, TRMT5, TRMT61B, TRNT1, TRUB2, TSFM, TSPO, TST, TTC19, TUFM, TWNK, TXN2, TXNRD2, TYMS, UBA52, UBB, UBC, UCP1, UCP2, UCP3, ULK1, UQCC1, UQCC2, UQCC3, UQCR10, UQCR11, UQCRB, UQCRC1, UQCRC2, UQCRFS1, UQCRH, UQCRHL, UQCRQ, USP30, VAMP1, VAT1, VDAC1, VDAC2, VDAC3, VPS13C, WARS2, WASF1, WDR93, YARS2, YME1L1
Column: iovs-61-3-6_s005.xlsx-mouse-mitochondria-mitochondrial_matrix; iovs-61-3-6_s005.xlsx-human-mitochondria-mitochondrial_matrix
Caption: also some differences in the development of mitochondrial components in the retina (data in **Supplementary Table S5**)  Supplement 5

Paper: PMC7401421
